Paper: PMC9554828
Gene lists read by software from the paper's tables and supplementary files (Rummagene). Names were converted to human gene symbols, whatever the organism studied; row order is not kept.

Column: main.nxml--Gene
Caption: DE genes—KCNK2, DIO2, HABP2, ANO8, CRYAB, KIFC1, OMP, TPPP3, and KCNIP1—were selected at random (**Table 5**)  Information on the expression amount, location, and length of some of the differential genes in the sequenced samplesC1QTNF3OMPGABBR2HBBACOX5AKCNIP1TPPP3ZNF692ATP13A4KIFC1SH3TC1NDUFAB1DAB1ANO8REC8CRYABSLC6A11VWC2MAOBBMP3MROH7L4SLC26A7PKP3UXTDIO2HABP2
Genes (7): UXT, C1QTNF3, REC8, KIFC1, KCNK2, DIO2, SLC26A7

Column: main.nxml--Down_Gene
Genes (5): GABBR2, TET2, DAB1, NDUFAB1, C1QTNF3

Column: main.nxml--Down_gene
Genes (9): PIGP, DGKI, CHST12, IL36R, MADCAM1, COX5A, SAG, XYLB, CNDP1

Column: main.nxml--ID
Genes (24): CRYAB, NDUFAB1, TPPP3, SH3TC1, BMP3, OMP, GABBR2, KIFC1, ANO8, C1QTNF3, DAB1, ZNF692, REC8, HABP2, PKP3, COX5A, UXT, ATP13A4, SLC6A11, VWC2, DIO2, KCNIP1, SLC26A7, MAOB

Column: mmc2.xlsx-Sheet1-id; mmc2.xlsx-Sheet1-Name
Genes (41): DPF1, MST1R, DUSP5, BEST2, PKP3, SMTNL1, VNN1, HABP2, IL18R1, OPCML, GRAP, HOXA3, CHMP4C, CRYAB, TMEM151B, IL1R2, SLC26A7, BMP3, NXPH2, MEGF6, WDCP, S100A11, CELF4, FGF13, HSPB2, SLC6A11, WDR88, ANO8, MAOB, CD2, CNN2, TNFRSF8, SOWAHD, FMN1, DIO2, FOXI2, C1QL1, UXT, KCNK2, REC8, VWC2

Column: mmc7.xlsx-Sheet1-geneID
Genes (95): WDCP, HOXA3, HSPB2, GABBR2, XKRX, FMN1, VWA2, OPCML, CELF4, BMP3, OMP, CHMP4C, SPSB4, SMTNL1, LRFN3, MADCAM1, TLX1, TNFRSF8, FOXI2, MST1R, NXPH2, CNDP1, CHADL, SLC6A11, ESRRG, UXT, DUSP5, HHIPL1, REC8, CRYAB, WDR88, INKA1, VWC2, TPPP3, TEF, SH3TC1, COX5A, FBLN1, KCNIP1, C1QL1, TRPM5, DGKI, VNN1, BEST2, LRRC74A, TET2, ITPRID1, DPF1, HTR7, SORL1, NKX1-2, FGF13, DAB1, PCOLCE2, S100A11, ANO8, CHST12, IL18R1, BORCS6, KLHL35, MAOB, SLC26A7, SOWAHD, NUAK2, ZNF692, ATP13A4, SAG, C1QTNF3, SNRPD1, SLA2, PIGP, XYLB, SLITRK2, TCTN2, KCNK2, NDUFAB1, CD2, FOXE3, FRZB, MCTP1, CIART, IL36R, TMEM151B, PKP3, KIFC1, TRIM63, CNN2, IL1R2, MEGF6, RIPK4, DIO2, ARRDC5, HABP2, NKX1-1, GRAP

Column: mmc1.xlsx-Sheet1-id; mmc1.xlsx-Sheet1-Name
Genes (54): TRPM5, FBLN1, MCTP1, RIPK4, TPPP3, HTR7, CHST12, IL36R, PCOLCE2, CNDP1, OMP, DAB1, SNRPD1, SPSB4, TLX1, LRFN3, SLITRK2, ATP13A4, FOXE3, DGKI, ARRDC5, SLA2, FRZB, SORL1, NUAK2, MADCAM1, NKX1-1, NKX1-2, XYLB, CHADL, SAG, ESRRG, SH3TC1, ZNF692, COX5A, HHIPL1, KCNIP1, BORCS6, NDUFAB1, TET2, ITPRID1, TCTN2, KLHL35, TEF, GABBR2, TRIM63, LRRC74A, PIGP, CIART, KIFC1, VWA2, XKRX, INKA1, C1QTNF3
